Gene lists read by software from the paper's tables and supplementary files (Rummagene). Names were converted to human gene symbols, whatever the organism studied; row order is not kept.

Genes (25): AKT1, AKT2, AKT3, BAGE, BCL2, BRCA1, BRCA2, CDK4, CEACAM1, CEACAM5, CEACAM6, CTLA4, ERBB2, FGF9, IL1RAP, MAGEA3, MAGEA6, MAGEC2, MUC1, PARP1, PARP2, PARP3, PIK3CA, RAD51D, SLC39A6
Column: APJCP-26-327-s001.xlsx-Supplementary_Table_1-Unnamed_5

Paper: PMC12082409
